Paper: PMC8144203
Source: Rummagene, which extracts columns of genes from supplementary tables. Genes are given as human symbols even where the study used another organism, and not in the table's order.

Column: 41540_2021_181_MOESM3_ESM.xlsx-SARS-COV2_gene_set-external_gene_name
Caption: Supplementary Data 2
Genes (769): ABCA1 ABCA12 ABCD1 ABL2 ACACA ACAT2 ACHE ADAM8 ADAMTSL4 ADAT3 ADGRF4 ADGRL1 ADI1 ADM2 ADPRM ADRB2 AFAP1 AGFG2 AGR2 AHRR AIF1L AKR7A2 ALAD ALDH1L2 ALDH4A1 ALG14 ALKBH7 AMN1 AMOTL2 ANAPC15 ANGPT4 ANGPTL4 ANK2 ANKRD1 ANKRD33B ANKRD9 ANKS4B ANLN ANXA13 ANXA4 ANXA9 AOC3 AP1S2 APOL6 AREG ARHGAP30 ARHGAP33 ARHGEF2 ARHGEF28 ARHGEF39 ARL5B ARRB1 ARRDC3 ARRDC4 ASAP2 ASB16 ASNS ASRGL1 ATF3 ATF4 ATP6V0E2 AURKA AZI2 B3GNT5 BACH1 BACH2 BCL10 BCL2A1 BCL3 BIRC5 BLOC1S1 BLTP3A BLZF1 BMP2 BRI3BP BRICD5 BRSK1 BST2 BTC BUB1B-PAK6 C11orf96 C1QTNF1 C1R C1S C21orf91 C22orf23 C3 C3orf52 CACNG4 CARHSP1 CARS1 CASP4 CAT CAVIN1 CAVIN2 CBX2 CCDC167 CCDC174 CCDC34 CCL2 CCL20 CCL5 CCN1 CCNA2 CCNB1 CD22 CD274 CD2AP CD68 CD70 CDC14A CDC20 CDCA3 CDK17 CDK5 CDKN3 CEACAM1 CENPA CENPF CENPI CETN2 CFB CFI CFLAR CHAC1 CHD2 CHDH CIMAP1B CIT CLCN2 CLEC2D CLK1 CLU CNN3 CNP COA3 COL16A1 COL22A1 COL4A1 COL4A2 COMMD9 COPS9 COXFA4L3 CPAMD8 CREB5 CREBRF CREG2 CRYM CSF1 CSF2 CTSO CTSS CTSV CTXN1 CX3CL1 CXCL1 CXCL2 CXCL3 CXCL5 CXCL6 CXCL8 CXXC5 CXorf38 CYB5B CYBRD1 CYLD CYP1A1 CYP1B1 CYP4F3 CYS1 CYTH1 DAB2IP DBI DDC DDIT3 DDX60 DDX60L DENND4A DEPDC1B DEPDC7 DGCR6 DHCR24 DHFR DHRS4L2 DLC1 DLGAP5 DNAH17 DRAM1 DRC9 DTX3L DTYMK DUS3L DUSP1 DUSP5 E2F2 E2F8 EBI3 EBP ECH1 EDN1 EEF1A2 EFNA1 EMP2 ENKD1 ENTREP3 EPHA4 EPHB6 EPN3 EPSTI1 EREG ERG28 ERN1 ERO1B ERRFI1 ETS2 EXOC3L4 F12 F3 FA2H FADS2 FAM149A FAM169A FAM171A2 FAM43A FBXO43 FBXW10 FDFT1 FDPS FEZ1 FGF19 FGFR3 FGFR4 FILIP1L FLRT3 FLT3LG FLVCR1 FNIP1 FOSB FOSL1 FOXN2 FOXO1 FSD1L FST FUT1 FXYD2 FXYD6-FXYD2 FYB1 FZD2 G0S2 G6PD GADD45A GADD45B GALM GAMT GATA6 GBP1 GBP2 GBP3 GBP4 GBP5 GCH1 GCNT4 GEM GFPT2 GGT1 GINS2 GLTPD2 GNA13 GNB3 GPCPD1 GPR37 GPT2 GRAMD1B GSR GSTM4 GTPBP2 GTSE1 H1-0 HACL2 HAP1 HBEGF HELLS HELZ2 HERPUD1 HIVEP1 HK2 HLA-DMB HMG20B HMGB3 HMGCS1 HMGN5 HOGA1 HRH1 HSPB1 HYAL3 ICAM1 ICMT IDI1 IER3 IFI16 IFI27 IFI44 IFI44L IFI6 IFIH1 IFIT1 IFIT2 IFIT3 IFITM1 IFITM3 IGFBP2 IKBKE IL15 IL15RA IL17RB IL1A IL1B IL20RB IL22RA1 IL23A IL4I1 IL6 IMPA2 INHBA INHBE INO80D INSR INTS6 INTS6L IPMK IQGAP2 IQGAP3 IRAK2 IRF1 IRF7 IRF9 ITGA5 ITPRIP ITPRIPL2 JSRP1 JUN KCNT2 KDM6B KDM7A KIAA0040 KIF12 KIF20A KIF4A KLF10 KLF4 KLF6 KLF7 KLHDC7B KLHL24 KPNA2 KPNA5 KRT15 KRT6B KSR1 KYNU LAD1 LAGE3 LAMP3 LAMTOR2 LAMTOR4 LATS1 LCN2 LIF LIFR LIG1 LMNB1 LNPEP LONRF3 LPP LRRC20 LRRC45 LSM3 LSS LYST MAF MAFF MAGIX MALL MAP1LC3B MAP2 MAP3K8 MAP4K3 MATN2 MAZ MCF2L2 MCL1 MCM6 MCTP1 METRN MFNG MICB MIER1 MKI67 MLEC MMAB MMEL1 MMP1 MMP13 MN1 MNS1 MOB3B MORC3 MOSPD3 MPC2 MPND MRAP2 MRPL43 MT2A MTHFD2 MVD MVK MX1 MX2 MXD1 MXD4 MXRA5 MYLK MYORG MYSM1 N4BP3 NAA38 NAV2 NAV3 NBPF26 NCALD NCAPD2 NCAPG NCOA7 NDRG2 NDUFB6 NDUFV1 NEB NEDD4 NEDD9 NEK2 NEURL1B NFATC2 NFE2L2 NFE2L3 NFIL3 NFKB1 NFKB2 NFKBIZ NIBAN1 NIBAN2 NKX3-1 NMB NPR1 NPTX1 NPY1R NR1D2 NR4A1 NR4A2 NR4A3 NRCAM NRGN NSDHL NT5DC2 NT5E NUDT16L1 NUSAP1 OAS1 OAS3 OBSL1 OGFR OGFRL1 OIP5 OLR1 OPTN OSGIN1 OTUD1 OTUD4 OXTR P3H2 P3R3URF-PIK3R3 PAFAH1B3 PARP12 PARP14 PARP9 PBK PCDH7 PCGF5 PCMTD1 PCSK9 PDCD1LG2 PDGFA PDGFB PDGFD PDK2 PDK4 PDP1 PDZK1IP1 PET100 PHF11 PHF19 PIF1 PIK3IP1 PIK3R2 PIMREG PKDCC PLA2G4C PLAT PLAUR PLD1 PLK1 PLSCR1 PMVK PNPLA3 PNRC1 POLD2 POLK POLR3D POU2F2 PPARGC1A PPFIBP1 PPM1K PPP1R10 PPP1R15A PPP1R15B PPP2R2A PRADC1 PRC1 PRDM1 PREX1 PRKACA PRMT2IP PRR15L PRSS3 PSAT1 PSMB9 PSORS1C1 PSRC1 PTAFR PTGER4 PTGS2 PTPRE PTPRU PTPRZ1 PTX3 PXMP2 PXMP4 QKI QPCTL RAB30 RAB40B RAB8B RACGAP1 RASGRP1 RASSF10 RBM43 RBMS2 RBMS3 REEP6 RELB RET RGMB RGPD5 RHCG RHOV RICTOR RIGI RIMKLA RIPK2 RND1 RND3 RNF19B RNF5 RNFT2 RP1 RRM1 RTL8B RTL8C RUNX2 S100A4 S100P SAA1 SAA2-SAA4 SAA4 SAMD1 SAMD4A SAMD9L SAP30 SAPCD2 SAT1 SCAND3 SCD SDC4 SELE SEMA7A SEPHS1 SEPSECS SERPINA10 SERPINA3 SERPINB1 SERPINB10 SERPINB2 SERPINB7 SERPINB9 SERPINE1 SERTAD2 SERTAD4 SESN2 SESN3 SFXN2 SGK2 SH2B3 SH3TC1 SHMT1 SHROOM2 SIRT1 SLC12A2 SLC16A6 SLC16A9 SLC1A4 SLC25A1 SLC30A4 SLC5A5 SLC6A14 SLFN5 SMAD6 SMOX SNPH SNRPD3 SNX16 SOCS2 SOCS3 SOD2 SP100 SPAG5 SPAG9 SPC25 SPDEF SPOCD1 SPP1 SQLE SSH3 SSPN SSUH2 ST6GALNAC3 STAB1 STAC STAT4 STAT5A STC1 STC2 STEAP1B STK38L STX11 SWT1 SYNM SYT1 TANC2 TBCD TCIM TENT5A TFPI TGFB2 TGM2 THEM6 TIMM21 TIPARP TIPE1 TLCD2 TLR2 TM4SF4 TM7SF2 TMEM106C TMEM129 TMEM141 TMEM143 TMEM156 TMEM250 TMEM256 TMEM265 TMEM268 TMT1A TMT1B TNF TNFAIP3 TNFAIP6 TNFRSF10A TNFRSF10B TNFRSF1B TNFSF14 TNFSF15 TNIP1 TPPP3 TPX2 TRAF1 TRANK1 TREX1 TRIB1 TRIB3 TRIM25 TRIM36 TRIML2 TRMT13 TROAP TRPC1 TSPAN12 TSPAN8 TTBK2 TTC39B TTYH3 TUBB2B TUFT1 TXNIP TYMP TYW1B TYW5 UBE2C UBE2L6 UCP2 UQCR10 UROD USP18 USP5 USP53 VAV3 VDR VIM VNN1 VWA1 WNK2 WNT7A XAF1 XBP1 XDH XRN1 ZBTB10 ZBTB20 ZBTB21 ZC3H12A ZC3H12C ZEB1 ZEB2 ZFP36L2 ZHX2 ZMAT1 ZNF14 ZNF140 ZNF185 ZNF219 ZNF222 ZNF274 ZNF280C ZNF285 ZNF296 ZNF385C ZNF426 ZNF436 ZNF488 ZNF503 ZNF529 ZNF543 ZNF597 ZNF671 ZNF674 ZNF697 ZNF711 ZNF773 ZNHIT2 ZSCAN12 ZSWIM4

Column: 41540_2021_181_MOESM3_ESM.xlsx-SARS-COV_gene_set-external_gene_name
Caption: Supplementary Data 2
Genes (145): ABCG1 ADAMTS9 ANKRD12 ANKRD18B ANP32E AREG ARHGAP11A ARL5B BDKRB2 BDP1 BLZF1 BRD10 C1R C21orf91 CA9 CCDC186 CCL2 CEBPD CENPF CEP135 CEP350 CFB CHD1 CHD9 CHORDC1 COMMD8 COPS9 COXFA4L3 CXCL1 CXCL2 CXCL3 CXCL8 CYBA CYP1B1 DDX60 DICER1 DLGAP5 DOCK10 DRD1 ELMOD2 EPSTI1 FOXN2 FRYL GULP1 HAS2 HDAC9 HFE HMMR HSD17B2 HYCC2 IFITM1 IFITM3 IKZF2 IL11 IL1B IL6 IL7 INHBA INO80D ISG20 JMJD1C KBTBD8 KIF21A KPNA5 KSR1 KYNU LCA5 LCOR LIF LIG4 LMBRD2 LRRCC1 LRRN3 LYST MBNL3 MIER1 MIER3 MORC3 MYSM1 NCAPG NEB NEDD4 NEK2 NEXN NFAT5 NIPBL NOTCH2NLC NR4A1 NRIP1 NUF2 PBK PCDH9 PCGF5 PDE4B PDE4D PDE7B PELI1 PIGK PIK3CA PIM1 PLAG1 PODXL PRTG RAPGEF6 RASGEF1B RBBP8 RESF1 REV3L RICTOR RNF128 SAMD9 SAMD9L SECTM1 SHROOM2 SNX16 SOCS1 SPIN4 SPRY1 SREK1 SUCO SULT1A1 SUZ12 TBC1D32 TENT4B TET2 THSD7A TOP2A TRAPPC6A TRPM7 USP15 VAMP5 XRN1 YOD1 ZBTB20 ZEB1 ZFP37 ZNF107 ZNF254 ZNF267 ZNF292 ZNF441 ZNF484 ZNF654 ZNF678 ZNF711

Column: 41540_2021_181_MOESM3_ESM.xlsx-MERS-COV_gene_set-external_gene_name
Caption: Supplementary Data 2
Genes (869): ABCC2 ABHD14A ABHD14B ABL2 ABTB2 ACBD7 ACTR3B ADAM10 ADAM32 ADH5 ADI1 ADM5 ADNP ADNP2 ADORA2A ADPRHL1 ADRA2A AFMID AGAP5 AGAP6 AGER AKAP3 AKR1C1 ALDH5A1 ALDH8A1 ALK ALKBH7 ALOXE3 AMER1 AMH AMHR2 AMOTL2 ANG ANKDD1B ANKRD1 ANKRD34A ANO3 ANTKMT ANXA9 AOC2 AOC3 AP4B1 APOL6 APP APRT ARHGEF37 ARL14EPL ARLN ARRDC4 ASS1 ATAD2B ATF7IP2 ATG12 ATOX1 ATP2C2 ATP5F1B ATP5F1D ATP5F1E ATP5IF1 ATP5ME ATXN1L AVIL B2M B3GALT5 B4GALNT3 BAAT BAD BBLN BCAM BCAR3 BCAS4 BCL2L15 BCL9L BCOR BEND4 BEST3 BEX3 BHLHE40 BHLHE41 BLOC1S1 BLVRB BMP8B BNIP3L BOLA1 BOLA2B BRD2 BRD4 BRK1 BRPF1 BRSK1 C12orf57 C14orf132 C17orf100 C1orf162 C20orf204 C2CD3 C3 C6orf52 C8orf82 C9orf152 CACYBP CALB2 CALM2 CAMK2N1 CAPZA1 CARD14 CAV1 CAVIN3 CBLL1 CCDC17 CCDC85B CCN2 CCNG2 CD163 CD226 CD302 CD44 CD5 CD63 CDC14A CDC42EP5 CDKL4 CDKN2A CDKN2AIP CEACAM16 CEBPD CEP95 CFAP141 CFAP53 CFAP70 CGN CHCHD2 CHD2 CHD5 CHORDC1 CHRNA3 CHRNA5 CHST7 CIART CIB1 CKMT2 CLDN1 CLDN15 CLDN2 CLDN4 CMBL CNNM1 CNTF COG3 COL17A1 COL20A1 COLGALT2 COMMD6 COPS9 CORO1B COTL1 COX14 COX4I1 COX5B COX6A1 COX6B1 COX6C COX7B COX7C COX8A CPEB3 CPEB4 CREG1 CRY1 CSF1R CSPG5 CSRNP1 CSRNP2 CSRP1 CST3 CST6 CTRB2 CTSD CTXN1 CUBN CWC25 CX3CL1 CXCR5 CYBA CYBRD1 CYLD CYP2C18 DBI DCAF4L1 DCP1A DCUN1D3 DCXR DDIT3 DDT DDTL DDX20 DGKI DHFR2 DHRS4 DHX34 DIPK1A DMAC1 DNA2 DNAH12 DNAJC12 DNAJC27 DNASE1L1 DNHD1 DNM3 DNMBP DOK3 DRC5 DUSP1 DUSP16 DUSP8 DYNLL1 DYNLT3 E2F6 E2F8 ECI1 EFCAB8 EFEMP1 EGR1 EIF3H EIF3K EIF4EBP1 EIF4ENIF1 EMC2 EMC6 ENDOG ENY2 EPC1 EPHA8 EPHX3 ERICH3 ERN1 ERP44 ESAM ESD ETHE1 ETS1 ETV3 EVA1B FAM110B FAM161A FAM162A FAM194C FAM229B FASTKD5 FAU FAXDC2 FBXO2 FBXO32 FBXO45 FBXW10 FCGBP FERMT3 FHAD1 FIGN FIS1 FLACC1 FLRT3 FOS FOSB FOXD4 FOXD4L1 FOXO3B FRS2 FRZB FSTL4 FTH1 FUT3 FYB1 FZD8 G6PD GABARAP GABARAPL1 GABARAPL2 GABRR2 GADD45A GAN GAPDH GARIN1B GASK1B GATA3 GCAT GCNA GDF9 GDI2 GEM GHSR GJB3 GLIS3 GLRX GMEB2 GNG11 GNG5 GPATCH1 GPATCH8 GPR156 GPR160 GPR35 GPR75 GPRASP1 GPX4 GPX8 GRB7 GRM2 GRTP1 GSTM3 GSTM4 GSTO1 GSTP1 GTF2H5 H2AJ H2BC18 H2BC21 H2BC26 H2BC4 H3C6 H4C9 HDAC9 HEBP1 HFE HGD HIGD2A HIVEP1 HLA-A HLA-B HLA-C HLA-G HOXA3 HSD17B11 HSPA14 HSPA1A HSPA1B HSPA6 HSPD1 HSPE1 HUNK IFI27L2 IFIT1 IFTAP IGFBP2 IGFBP3 IGFBP4 IGFBP6 IKBIP IL6R IMPG2 ING4 INO80 INO80D INTS6 IPPK IQCN IRAK2 ISOC2 ITGA9 ITGAM ITM2B JUN JUP KANSL1 KBTBD8 KCNJ14 KCNK6 KCNQ2 KCNQ5 KDM2A KDM4D KDM6B KLF10 KLF11 KLF15 KLF5 KLHL18 KLHL24 KMT2C KRT18 KRT19 KRT8 KYAT3 LAMA4 LARP4 LAT2 LCOR LEAP2 LGALS1 LGALS4 LITAF LMAN1 LRIF1 LRIG2 LRP4 LRRC37A3 LRRC37B LRRN2 LSM7 LTA LY6E LY6G6C LY75-CD302 MACROD1 MAF1 MAML1 MANSC1 MAP3K1 MAP3K4 MAPK13 MDH1 MDK MED13L MGMT MGST1 MGST3 MICOS13 MIEN1 MIF MMACHC MMP19 MMP24 MMP24OS MN1 MPIG6B MPST MRC1 MRFAP1 MRPL52 MRPL54 MRPL57 MRPS21 MSANTD1 MSH4 MSL2 MTF1 MTF2 MUC3A MUC4 MXD1 MXD4 MYDGF MYH3 MYL12B MYL9 MYLIP MYLK2 MYO1A NAA16 NAA38 NAV2 NBDY NBPF12 NCOA6 NDUFA1 NDUFA3 NDUFAF3 NDUFB11 NDUFB3 NDUFB4 NDUFB7 NDUFC2 NDUFC2-KCTD14 NDUFS5 NDUFS8 NEB NEDD9 NFATC3 NFKBIE NFRKB NICOL1 NME1-NME2 NME2 NME3 NNMT NOCT NOD2 NOXRED1 NPDC1 NPNT NPPA NQO1 NR1D1 NSA2 NSD1 NTHL1 NUAK1 NUTM2B NWD1 OAT OAZ2 OCEL1 OIT3 ONECUT2 OOEP ORAI3 OST4 OSTC OTUD3 OVGP1 PARD6B PATL2 PCDHGC4 PCF11 PCMTD1 PDCD4 PDE2A PDPK1 PDZD2 PELI1 PER2 PER3 PEX39 PGK1 PGLS PGPEP1 PGRMC1 PHF12 PHF24 PHGDH PHLDA2 PHPT1 PIK3R1 PIM3 PIP5K1A PIWIL2 PKHD1 PLA2G4A PLAAT4 PLAGL2 PLCXD2 PLK2 PLSCR4 PLXNA2 PMS2 PNMA2 PNPLA2 PNPLA4 PODXL POLD4 POLQ POLR2L PPARGC1B PPDPF PPM1H PPP1R10 PPP1R15A PPP1R15B PPP1R18 PPP3CC PPRC1 PPTC7 PRDM4 PRDX1 PRDX6 PROCR PRR22 PSAT1 PSMA3 PSMB9 PTAFR PTCH2 PTGER4 PTGR1 PTPN6 PTRHD1 PTS PYCARD PYGM QPCTL QRFP QSOX1 QTRT2 RAB30 RABAC1 RACK1 RADIL RAMP1 RAPSN RARRES1 RASGRP3 RASL10A RASSF9 RBX1 RC3H1 RCOR3 REELD1 RELB REX1BD RFX7 RGS10 RHOD RIDA RIMS2 RNASE4 RNF111 RNF138 RNF169 RNF208 ROMO1 RPL10 RPL11 RPL13A RPL14 RPL17 RPL17-C18orf32 RPL18 RPL19 RPL23A RPL24 RPL29 RPL30 RPL31 RPL32 RPL34 RPL36 RPL36AL RPL38 RPL39 RPL7 RPL7A RPLP1 RPLP2 RPP25L RPS10 RPS11 RPS12 RPS18 RPS19 RPS21 RPS24 RPS26 RPS27L RPS5 RPS7 RPS8 RREB1 RSPH4A RTL8C S100A14 S100A6 SACK1C SACK1G SAMD9 SCAF4 SCAMP1 SCAND1 SCN4A SCUBE2 SDHAF4 SDR42E1 SEC61B SEC61G SECTM1 SELENOH SENP1 SEPTIN7 SERPINC1 SERPINE1 SERPING1 SERTAD2 SESN2 SETD1A SETD2 SEZ6L2 SF3B5 SF3B6 SFN SGPP2 SH3BGRL SH3BP4 SH3RF1 SH3RF2 SIK3 SLC16A4 SLC1A5 SLC22A1 SLC22A14 SLC25A25 SLC25A33 SLC25A34 SLC2A1 SLC2A12 SLC33A2 SLC39A6 SLC44A4 SLC5A10 SLC6A12 SLC6A13 SLC8A2 SLX9 SMAD7 SMG7 SMIM30 SMURF1 SNAPC1 SNAPIN SOD3 SP140 SPATA2 SPATA24 SPATC1L SPDEF SPEN SPMIP1 SPOCK2 SPON1 SPTBN5 SQOR SRP14 SSR4 SSUH2 STARD5 STC1 STOM STPG1 STX3 SULT6B1 SYAP1 SYDE2 SYT16 TADA2B TAF1A TAF3 TAS1R3 TAS2R5 TBX3 TDG TEC TENT4B TENT5A TENT5B TET3 TFRC TG TGFB1I1 TGFBR3 TGM2 TIAM2 TICAM1 TIMP1 TIMP3 TIPARP TM7SF2 TMBIM6 TMC7 TMCC1 TMEM154 TMEM160 TMEM179B TMEM230 TMEM236 TMEM256 TMSB10 TNFAIP3 TNFRSF19 TNNC1 TNRC6B TNXB TOGARAM1 TOMM7 TP53AIP1 TP53BP2 TP53I3 TPD52L1 TRAPPC6A TRIM36 TRIML2 TRIQK TRMT44 TSC22D2 TSPO TSPYL2 TST TTC14 TTC39A TUBA1A TUBA8 TUBB1 TULP2 TWF2 TYMP TYW1B UBA52 UBE2L6 UBL5 UCHL1 UCN UCP3 UQCC5 UQCRH UQCRHL USP36 USP42 USPL1 UVRAG VAMP8 VASN VCPKMT VKORC1 VWA7 VXN WDR83OS WWC1 WWOX XDH YIF1A YJEFN3 YOD1 YPEL3 YPEL5 YY1AP1 ZBTB17 ZBTB35 ZBTB39 ZBTB48 ZBTB49 ZC3H12A ZC3H12C ZCCHC2 ZDHHC11 ZDHHC24 ZFHX4 ZKSCAN4 ZMYM5 ZNF16 ZNF200 ZNF202 ZNF211 ZNF239 ZNF264 ZNF317 ZNF319 ZNF324 ZNF33A ZNF34 ZNF343 ZNF35 ZNF385C ZNF398 ZNF416 ZNF436 ZNF460 ZNF462 ZNF473 ZNF484 ZNF485 ZNF543 ZNF550 ZNF551 ZNF57 ZNF575 ZNF593 ZNF597 ZNF619 ZNF620 ZNF652 ZNF689 ZNF699 ZNF746 ZNF773 ZNF778 ZNF79 ZNF827 ZNHIT1 ZSCAN12 ZSCAN20 ZSCAN25 ZZEF1

Column: 41540_2021_181_MOESM3_ESM.xlsx-patients_gene_set-external_gene_name
Caption: Supplementary Data 2
Genes (417): ABCC3 ABLIM3 ABTB1 ACCS ACO2 ACSL1 ACTB ACTG1 ACTR1B ACVRL1 ADA2 ADAM15 ADAMTS2 AGAP1 AIM2 AIP AK4 ALG14 ALKBH4 ALOX15 ALOX5AP ALS2CL AMPD2 ANKRD22 AOC3 APOBEC3A AREG ARFRP1 ARHGAP25 ARL5B ARRDC2 ASB1 ASPM ATG4B ATP5F1B B4GALT3 BAP1 BASP1 BCL2A1 BCL2L14 BCL3 BCOR BPI BST1 BTG2 C12orf57 C1QA C1QB C1QC C2 C6 CA8 CACNA1A CASP4 CAV1 CAVIN1 CBR1 CBX7 CC2D1B CCDC80 CCL2 CCL3 CCL3L1 CCL4 CCL4L2 CCL7 CCL8 CCN2 CCNB2 CCNL2 CCT8 CD164 CD180 CD2BP2 CD37 CD38 CD48 CD53 CD69 CDC37 CDCA5 CDKN1C CEACAM1 CEACAM3 CEACAM6 CFAP300 CFAP45 CHI3L1 CHST13 CKB CLC CLEC12A CLEC4A CLEC5A CLEC7A CMTM2 CNTN5 COA3 COLGALT2 CORO6 COX5A CPSF3 CR1 CRCT1 CRIP1 CRISP3 CRY2 CSF2RB CSRNP1 CSTA CTDSP2 CTSB CTSE CXCL1 CXCL10 CXCL11 CXCL17 CXCL6 CXCL8 CYBB CYP19A1 CYP4F3 CYP7B1 CYSTM1 CYTH1 DAAM2 DAPK3 DBNDD1 DMBT1 DNAJB9 DOK3 DPH7 DTX4 EDC4 EFNB1 EGFL7 EGR1 ENO1 EPS8 EPSTI1 ERRFI1 EVI2A EXOSC7 FAM156B FAM8A1 FAXDC2 FBN2 FBXW5 FCGR2C FDCSP FHIP2B FHOD1 FLG FLG2 FLVCR2 FN1 FOSB FPR1 FUT1 FYB1 G0S2 GAK GBP1 GCA GCH1 GGA2 GLDN GLT8D1 GNG5 GNL1 GPR84 GPX2 GRAMD1C GUCD1 H1-10 H2AC19 H2AC6 H2BC18 H2BC21 H2BC4 H2BC7 HARS2 HCAR2 HCAR3 HDHD5 HESX1 HJURP HMCES HNRNPAB IDO1 IER2 IFI27 IFI44L IFIT1 IFITM1 IFITM2 IFITM3 IGSF6 IL1R2 IL5RA ILRUN INPP5K IRF2 IRF9 ISG15 ITPKB JADE1 JCHAIN JUND KEAP1 KIAA0825 KIF2C KLHDC3 KLK10 KRT23 KRT5 KY LAMA2 LAMP3 LCP1 LCP2 LDB1 LETM1 LGALS3 LGALS9 LGR6 LILRA1 LILRA5 LILRA6 LIMS2 LIPA LITAF LMBR1L LMO2 LTF LYPD2 MAF1 MAFF MAFG MAOA MARCKS MBOAT7 MCF2L MCM7 MCTP2 MED18 MEF2D MEIS1 MEPCE MFAP1 MFN2 MFNG MGAM2 MGAT5 MICAL1 MKI67 MMP1 MMP8 MOAP1 MOB2 MPDU1 MRC1 MRTO4 MS4A2 MT1E MTURN MUC5AC MUC5B MX2 MXD1 MYO15B MYO1D MYO9B MYOF MYZAP NDRG2 NDST1 NDUFV3 NEBL NISCH NMI NOP56 NUAK1 OAS1 ODC1 OLR1 P2RX4 PAPSS1 PARP11 PBXIP1 PCDH1 PCSK9 PELO PEPD PER1 PES1 PIEZO1 PILRA PLAU PLBD1 PLD3 PLEKHM2 PLEKHO2 PLPP3 PNRC1 PODXL PPP1R3C PPP6R2 PRDM2 PRDX1 PRMT1 PRSS23 PSENEN PSMD3 PSTPIP2 PTGFR PTGFRN PTGS2 PTK2B PTPRZ1 PYCR2 PYM1 RAB11FIP4 RAC2 RALGDS RANGAP1 RAPGEF3 RASGEF1B RASSF1 RESF1 RHOBTB3 RIGI RNASE2 RNF149 RNF39 RRP12 RSAD2 RXRB S100A12 S100A8 S100P SAMD9 SDC1 SELENBP1 SELL SENP3 SERPINA1 SFN SGSM2 SH3PXD2A SH3PXD2B SHFL SIDT2 SIGLEC11 SIGLEC16 SIN3B SKIC2 SLAMF7 SLC1A5 SLC25A29 SLC25A4 SLC39A7 SLC45A4 SLC66A2 SLC9A1 SLCO4A1 SLPI SMIM15 SOX13 SP110 SPAG6 SREK1 SRGAP1 ST6GALNAC6 STAP1 STARD10 STAT4 STAT5A SUGP2 SYN1 SYTL2 TAFA2 TBCD TCF25 TCN1 TEX9 THOC6 TLR7 TMEM154 TMEM71 TMIGD3 TMT1A TNFAIP6 TNFSF10 TOB1 TOP2A TPP1 TREH TREM1 TRIM21 TRIM29 TTC7A UPP1 VWF WAS XAB2 XAF1 XPO6 YJU2B ZBTB5 ZC3H7B ZC3HAV1 ZDHHC18 ZNF451 ZNG1B ZSWIM8 ZWINT

Column: 41540_2021_181_MOESM6_ESM.xlsx-Supplementary_Table_5-Transcription_Factor
Caption: Supplementary Data 5
Genes (32): CC2D1A CEBPZ CIITA CUX1 DIDO1 E2F1 E2F2 E2F5 ELF2 FOXD2 FXR1 HOXA1 HSD17B8 IRF7 JDP2 KLF13 KLF17 LMTK3 MORC2 MTA1 RBM34 SALL4 SETD1A SOX6 SUPT20H THAP1 TRIM63 ZNF395 ZNF407 ZNF592 ZNF784 ZSCAN30

Column: 41540_2021_Article_181.nxml--Target_protein
Caption: Most notably, RELA is targeted by SC-**2**  Candidate epigenes for drug development in modules 4, 6, 8, and 10–12MOV10MTA1TLE1TAF4BAP1TRIM28PRDM1SETD1BUBE2D3PCGF5STAT2GMEB2ZNF277IRF7CEBPDNR4A1ZNF652IRF2ZEB2SP110CUX1TRIM25
Genes (22): BAP1 CEBPD CUX1 GMEB2 IRF2 IRF7 MOV10 MTA1 NR4A1 PCGF5 PRDM1 SETD1B SP110 STAT2 TAF4 TLE1 TRIM25 TRIM28 UBE2D3 ZEB2 ZNF277 ZNF652

Column: 41540_2021_181_MOESM7_ESM.xlsx-REVISION_Supplementary_Table-drug_target
Caption: Supplementary Data 6
Genes (78): ACACA ADRB2 APOBEC3G APP ATF4 BRCA1 BRCA2 BRD4 CCL3 CD38 CDC5L CEACAM1 CEBPB CSNK2A2 DDC DNMT1 DOT1L EHMT1 EHMT2 ELAVL1 EP300 EPAS1 ERO1B FOS FXYD2 GGT1 HDAC4 HSF1 HSPA1A ICAM1 IKZF3 IL1B IL6 KAT2A KAT2B KAT5 KYNU MCL1 MVK NDST1 NEK6 NFATC2 NR1H4 NR2F2 NR3C2 PARP12 PARP14 PDGFD PIK3R2 PLAUR PPP2CB PRKDC PRMT5 PTGS2 PTPRE RELA RPS6KA5 RXRB S100A8 SAT1 SENP3 SF3B1 SIRT6 SLC9A1 SMAD3 SMARCA5 SOD2 SPP1 SRSF1 STAT1 STAT5A STK10 SUV39H1 TFPI TNFRSF1B TOP2A TOP2B TTK
